Paper: PMC11750478 (part 1 of 2)
Source: Rummagene, which extracts columns of genes from supplementary tables. Genes are given as human symbols even where the study used another organism, and not in the table's order.

Column: mmc1.docx-10-Gene
Genes (7): ADRA2C, ANKHD1-EIF4EBP3, BORA, ERCC6L, FEN1, NEFL, TBP

Column: mmc2.xlsx-RNA-seq_PDS_516_DEG-516_DEGs_found_in_PDS-treated_cells
Genes (488): ABHD3, ACBD7, ACP5, ADA, ADAMTS9, ADRA2C, ADRB2, AGAP2, AGT, AKR1C3, ALG10, ANKHD1-EIF4EBP3, ANKLE1, ANLN, APLN, APOBEC3B, ARHGAP11A, ASF1B, ASPM, ATAD2, ATAD5, ATP8A2, AUNIP, AURKA, AURKB, BCL2L11, BIRC3, BIRC5, BLM, BMF, BORA, BRCA1, BRCA2, BRIP1, BUB1, BUB1B, C4orf46, C5, C5orf34, CACNA1H, CAMK2A, CCDC136, CCDC138, CCDC15, CCDC18, CCN5, CCNA2, CCNB1, CCNB2, CCND2, CCNE2, CCNF, CDA, CDC20, CDC25A, CDC25C, CDC45, CDC6, CDC7, CDCA2, CDCA3, CDCA5, CDCA7, CDCA8, CDK1, CDKN2C, CDKN3, CDNF, CDRT4, CDT1, CELSR3, CENPA, CENPE, CENPF, CENPH, CENPI, CENPK, CENPM, CENPN, CENPO, CENPU, CENPW, CEP128, CEP55, CERS1, CGNL1, CHAC2, CHAF1A, CHAF1B, CHRNA10, CHTF18, CIP2A, CIT, CKAP2L, CKS1B, CKS2, CLCA2, CLDN5, CLSPN, CMPK2, CNTN3, CPAP, CPEB1, CRABP2, CRTC1, CTAGE1, CUZD1, CX3CL1, CXCL1, CXCL3, CXCL5, CXCL8, CYP27C1, DACT1, DACT3, DAPK2, DBF4, DBF4B, DBP, DDIAS, DDX42, DEPDC1, DEPDC1B, DEPTOR, DERL3, DHFR, DHRS3, DIAPH3, DIRAS1, DKK1, DLGAP5, DMC1, DNA2, DNAAF8, DNM1, DPP4, DSCC1, DTL, DTYMK, DUSP5, E2F1, E2F2, E2F8, ECM2, ECT2, EDN1, EFNB3, EME1, ERCC6L, ESCO2, ESPL1, EXO1, F3, FAM111B, FAM131C, FAM13C, FAM228B, FAM43B, FANCA, FANCB, FANCD2, FANCI, FANK1, FBXO2, FBXO43, FBXO5, FEN1, FGF5, FIGNL1, FIRRM, FOXD2, FOXM1, FOXO1, FOXP2, GADD45G, GALNT3, GAP43, GARNL3, GAS2L3, GDPD5, GEN1, GINS1, GINS2, GINS3, GINS4, GLDC, GOLGA8O, GPAT3, GPR3, GPRC5C, GPSM2, GRIN2A, GTSE1, GUCY1A1, H2AX, H2AZ1, HAS2, HASPIN, HBEGF, HJURP, HMGB2, HMGB3, HMMR, HPDL, HPGD, HROB, ICOSLG, IGFBP1, IGFBP5, IL11, IL6, IL7R, IQGAP3, ITGB3BP, ITGB7, KCNJ2, KCNK15, KCNS1, KDM3B, KIF11, KIF14, KIF15, KIF18A, KIF18B, KIF20A, KIF20B, KIF21B, KIF23, KIF24, KIF2C, KIF4A, KIFC1, KIT, KNL1, KNSTRN, KNTC1, KRTAP1-5, KRTAP2-3, LMNB1, LMO2, LMTK3, LRR1, LYPD1, MAD2L1, MAFB, MAFF, MAN1C1, MASTL, MCM10, MCM2, MCM4, MCM5, MCM7, MCM8, MELK, MFAP4, MFSD2A, MICOS10-NBL1, MKI67, MMP11, MN1, MND1, MPP4, MRAP2, MS4A4A, MT2A, MTBP, MTFR2, MUSTN1, MX2, MYBL1, MYBL2, MYO7B, MYOZ1, NANOS1, NCAPG, NCAPG2, NCAPH, NDC1, NDC80, NEB, NEIL3, NEK2, NEK3, NEMP1, NEURL1B, NIPSNAP3B, NKX3-2, NOL4, NPTX2, NPTXR, NPY4R, NR0B1, NRGN, NSD2, NUF2, NUP35, NUSAP1, NXPH3, OAS3, OIP5, ORC1, ORC6, OTUD7A, PADI2, PARPBP, PASK, PBK, PCDHGB1, PCLAF, PDK2, PDZD7, PIANP, PIF1, PIMREG, PKMYT1, PKP3, PLA2G4C, PLCL1, PLEKHG5, PLEKHG7, PLK1, PLK4, PLPP4, PM20D2, PNPLA7, POC1A, PODN, POLA2, POLE2, POLQ, PPL, PRC1, PRIM1, PRKN, PRR11, PRSS35, PSD, PSMC3IP, PSRC1, PTGIS, PTPRB, PTPRH, PTTG1, PTX3, RAB27B, RAB3IL1, RACGAP1, RAD51, RAD51AP1, RAD54B, RAD54L, RAMP1, RANBP3L, RAPGEF3, RASSF5, RECQL4, RENBP, REPS2, RFC3, RFC5, RIMS3, RIPK4, RMI2, RNASEH2A, RRAGD, RRM1, RRM2, RTEL1, RTKN2, RTL3, RTN4RL1, RUMY2, RUMY3, RUMY4, SACK1D, SAPCD2, SAXO2, SCML2, SCRG1, SELENOP, SEMA6B, SEMA6C, SENP3, SERPINB2, SESN3, SFRP1, SGO1, SGO2, SH3TC2, SHCBP1, SHISA3, SKA1, SKA3, SLC16A14, SLC18A3, SLC25A27, SLC30A10, SLC40A1, SLC43A2, SLC43A3, SLC4A5, SLC7A7, SLC7A8, SMC4, SOCS1, SPAG5, SPC24, SPC25, SPTBN4, SPX, ST6GAL1, ST8SIA1, STC1, STEAP1, STIL, STMN1, STRA6, SULF1, SULF2, SUV39H1, SYNGR3, SYT12, SYTL3, SYTL5, TACC3, TBC1D3, TBC1D3D, TBKBP1, TCF19, TCF7L1, TEDC1, TFAP4, THSD7B, TICRR, TK1, TMEM171, TMEM236, TMEM61, TMEM71, TMPO, TNFRSF6B, TNFSF18, TNIK, TOP2A, TP63, TRAIP, TRIM9, TRIP13, TROAP, TSPAN33, TSSK6, TTK, TULP2, TXLNB, TXNIP, TYMS, UBE2C, UBE2S, UBE2T, UHRF1, USP18, USP27X, VPS37D, VRK1, VSTM2L, VSTM5, WDHD1, WDR62, WDR76, WNT9A, XKR5, XRCC3, YPEL4, ZGRF1, ZNF367, ZNF423, ZNF425, ZNF492, ZNF695, ZNF704, ZNF714, ZNF816-ZNF321P, ZNF837, ZNF90, ZNF93, ZWILCH, ZWINT

Column: mmc2.xlsx-RNA-seq_PDS_516_DEG--_for_downregulation_for_upregulation
Genes (336): ABHD3, ACBD7, ADRB2, ALG10, ANKLE1, ANLN, APLN, APOBEC3B, ARHGAP11A, ASF1B, ASPM, ATAD2, ATAD5, ATP8A2, AUNIP, AURKA, AURKB, BIRC3, BIRC5, BLM, BORA, BRCA1, BRCA2, BRIP1, BUB1, BUB1B, C4orf46, C5, C5orf34, CCDC138, CCDC15, CCDC18, CCNA2, CCNB1, CCNB2, CCNE2, CCNF, CDA, CDC20, CDC25A, CDC25C, CDC45, CDC6, CDC7, CDCA2, CDCA3, CDCA5, CDCA7, CDCA8, CDK1, CDKN2C, CDKN3, CDT1, CENPA, CENPE, CENPF, CENPH, CENPI, CENPK, CENPM, CENPN, CENPO, CENPU, CENPW, CEP128, CEP55, CHAC2, CHAF1A, CHAF1B, CHRNA10, CHTF18, CIP2A, CIT, CKAP2L, CKS1B, CKS2, CLSPN, CMPK2, CPAP, CTAGE1, CUZD1, CXCL1, CXCL3, CXCL5, CXCL8, DBF4, DBF4B, DDIAS, DEPDC1, DEPDC1B, DERL3, DHFR, DIAPH3, DKK1, DLGAP5, DMC1, DNA2, DPP4, DSCC1, DTL, DTYMK, DUSP5, E2F1, E2F2, E2F8, ECT2, EDN1, EME1, ERCC6L, ESCO2, ESPL1, EXO1, F3, FAM111B, FANCA, FANCB, FANCD2, FANCI, FBXO43, FBXO5, FEN1, FGF5, FIGNL1, FIRRM, FOXM1, GADD45G, GALNT3, GAS2L3, GEN1, GINS1, GINS2, GINS3, GINS4, GLDC, GPR3, GPSM2, GTSE1, H2AX, H2AZ1, HAS2, HASPIN, HBEGF, HJURP, HMGB2, HMGB3, HMMR, HPDL, HROB, IGFBP1, IL11, IL6, IL7R, IQGAP3, ITGB3BP, KCNJ2, KCNS1, KIF11, KIF14, KIF15, KIF18A, KIF18B, KIF20A, KIF20B, KIF21B, KIF23, KIF24, KIF2C, KIF4A, KIFC1, KIT, KNL1, KNSTRN, KNTC1, KRTAP1-5, KRTAP2-3, LMNB1, LMO2, LRR1, LYPD1, MAD2L1, MAFF, MASTL, MCM10, MCM2, MCM4, MCM5, MCM7, MCM8, MELK, MFSD2A, MICOS10-NBL1, MKI67, MND1, MPP4, MS4A4A, MT2A, MTBP, MTFR2, MX2, MYBL1, MYBL2, MYO7B, NCAPG, NCAPG2, NCAPH, NDC1, NDC80, NEIL3, NEK2, NEK3, NEMP1, NEURL1B, NPTX2, NPY4R, NR0B1, NRGN, NSD2, NUF2, NUP35, NUSAP1, OAS3, OIP5, ORC1, ORC6, PARPBP, PASK, PBK, PCLAF, PIF1, PIMREG, PKMYT1, PLEKHG7, PLK1, PLK4, PM20D2, POC1A, POLA2, POLE2, POLQ, PRC1, PRIM1, PRR11, PSMC3IP, PSRC1, PTPRB, PTPRH, PTTG1, PTX3, RACGAP1, RAD51, RAD51AP1, RAD54B, RAD54L, RAPGEF3, RECQL4, RFC3, RFC5, RMI2, RNASEH2A, RRM1, RRM2, RTEL1, RTKN2, RTL3, RUMY2, RUMY3, RUMY4, SACK1D, SAPCD2, SAXO2, SCML2, SERPINB2, SFRP1, SGO1, SGO2, SH3TC2, SHCBP1, SHISA3, SKA1, SKA3, SLC43A3, SMC4, SOCS1, SPAG5, SPC24, SPC25, SPX, STC1, STEAP1, STIL, STMN1, SUV39H1, SYTL3, TACC3, TBC1D3, TCF19, TEDC1, TFAP4, THSD7B, TICRR, TK1, TMEM171, TMEM71, TMPO, TNFRSF6B, TNFSF18, TOP2A, TRAIP, TRIM9, TRIP13, TROAP, TTK, TXLNB, TYMS, UBE2C, UBE2S, UBE2T, UHRF1, USP18, VRK1, VSTM5, WDHD1, WDR62, WDR76, XKR5, XRCC3, ZGRF1, ZNF367, ZNF492, ZNF695, ZNF714, ZNF816-ZNF321P, ZNF90, ZNF93, ZWILCH, ZWINT

Column: mmc2.xlsx-RNA-seq_PDS_516_DEG-Unnamed_12
Genes (152): ACP5, ADA, ADAMTS9, ADRA2C, AGAP2, AGT, AKR1C3, ANKHD1-EIF4EBP3, BCL2L11, BMF, CACNA1H, CAMK2A, CCDC136, CCN5, CCND2, CDNF, CDRT4, CELSR3, CERS1, CGNL1, CLCA2, CLDN5, CNTN3, CPEB1, CRABP2, CRTC1, CX3CL1, CYP27C1, DACT1, DACT3, DAPK2, DBP, DDX42, DEPTOR, DHRS3, DIRAS1, DNAAF8, DNM1, ECM2, EFNB3, FAM131C, FAM13C, FAM228B, FAM43B, FANK1, FBXO2, FOXD2, FOXO1, FOXP2, GAP43, GARNL3, GDPD5, GOLGA8O, GPAT3, GPRC5C, GRIN2A, GUCY1A1, HPGD, ICOSLG, IGFBP5, ITGB7, KCNK15, KDM3B, LMTK3, MAFB, MAN1C1, MFAP4, MMP11, MN1, MRAP2, MUSTN1, MYOZ1, NANOS1, NEB, NIPSNAP3B, NKX3-2, NOL4, NPTXR, NXPH3, OTUD7A, PADI2, PCDHGB1, PDK2, PDZD7, PIANP, PKP3, PLA2G4C, PLCL1, PLEKHG5, PLPP4, PNPLA7, PODN, PPL, PRKN, PRSS35, PSD, PTGIS, RAB27B, RAB3IL1, RAMP1, RANBP3L, RASSF5, RENBP, REPS2, RIMS3, RIPK4, RRAGD, RTN4RL1, SCRG1, SELENOP, SEMA6B, SEMA6C, SENP3, SESN3, SLC16A14, SLC18A3, SLC25A27, SLC30A10, SLC40A1, SLC43A2, SLC4A5, SLC7A7, SLC7A8, SPTBN4, ST6GAL1, ST8SIA1, STRA6, SULF1, SULF2, SYNGR3, SYT12, SYTL5, TBC1D3D, TBKBP1, TCF7L1, TMEM236, TMEM61, TNIK, TP63, TSPAN33, TSSK6, TULP2, TXNIP, USP27X, VPS37D, VSTM2L, WNT9A, YPEL4, ZNF423, ZNF425, ZNF704, ZNF837

Column: mmc2.xlsx-RNA-seq_PDS_fam_ex_1-Pathways_iPathway_Pathways_KEGG_terms_associated_to_the_516_DEGs_found_in_PDS-treated_cells_-_Examples_of_Pathways_within_the_Top_10_Families_indicated
Genes (12): BLM, BRCA1, BRCA2, BRIP1, EME1, FANCA, FANCB, FANCD2, FANCI, RAD51, RMI2, UBE2T

Column: mmc2.xlsx-RNA-seq_PDS_fam_ex_1-Unnamed_5
Genes (27): AGT, BCL2L11, BIRC3, BIRC5, BRCA2, CAMK2A, CCNA2, CCND2, CCNE2, CKS1B, CKS2, CXCL8, DAPK2, E2F1, E2F2, EDN1, FGF5, FOXO1, GADD45G, IL6, IL7R, KIT, PLEKHG5, RAD51, RASSF5, TCF7L1, WNT9A

Column: mmc2.xlsx-RNA-seq_PDS_fam_ex_1-Unnamed_10
Genes (31): BUB1, BUB1B, CCNA2, CCNB1, CCNB2, CCND2, CCNE2, CDC20, CDC25A, CDC25C, CDC45, CDC6, CDC7, CDK1, CDKN2C, DBF4, E2F1, E2F2, ESPL1, GADD45G, MAD2L1, MCM2, MCM4, MCM5, MCM7, ORC1, ORC6, PKMYT1, PLK1, PTTG1, TTK

Column: mmc2.xlsx-RNA-seq_PDS_fam_ex_1-Unnamed_15
Genes (9): CCNB1, CCNB2, CCND2, CCNE2, CDK1, GADD45G, GTSE1, RRM2, SESN3

Column: mmc2.xlsx-RNA-seq_PDS_fam_ex_1-Unnamed_20
Genes (16): CCNA2, CCNB1, CCNB2, CCND2, CCNE2, CDC25A, CDK1, CXCL8, E2F1, E2F2, FOXM1, FOXO1, GADD45G, IL6, MYBL2, RASSF5

Column: mmc2.xlsx-RNA-seq_PDS_fam_ex_1-Unnamed_25
Genes (14): BCL2L11, BMF, BRCA1, CCND2, CCNE2, CDC25A, CDC25C, CDCA5, E2F1, E2F2, KIF23, SOCS1, STMN1, TP63

Column: mmc2.xlsx-RNA-seq_PDS_fam_ex_1-Unnamed_30
Genes (12): DNA2, FEN1, MCM2, MCM4, MCM5, MCM7, POLA2, POLE2, PRIM1, RFC3, RFC5, RNASEH2A

Column: mmc2.xlsx-RNA-seq_PDS_fam_ex_1-Unnamed_35
Genes (12): BIRC3, CCNA2, CCND2, CDKN2C, CXCL8, FOXO1, GADD45G, HPGD, IL6, ITGB7, LMO2, NSD2

Column: mmc2.xlsx-RNA-seq_PDS_fam_ex_1-Unnamed_40
Genes (9): BLM, BRCA1, BRCA2, BRIP1, EME1, RAD51, RAD54B, RAD54L, XRCC3

Column: mmc2.xlsx-RNA-seq_PDS_fam_ex_1-Unnamed_45
Genes (7): CDA, CMPK2, DTYMK, RRM1, RRM2, TK1, TYMS

Column: mmc2.xlsx-RNA-seq_PDS_fam_ex_1-Unnamed_50
Genes (6): CX3CL1, CXCL1, CXCL3, CXCL5, CXCL8, IL6

Column: mmc2.xlsx-RNA-seq_PDS_fam_ex_2-Unnamed_5
Genes (30): AUNIP, BLM, BRCA1, BRCA2, CDC45, CDC7, DMC1, FANCB, FEN1, FIGNL1, GEN1, GINS2, GINS4, H2AX, HROB, MCM2, MCM4, MCM5, MCM7, MCM8, PARPBP, POLQ, RAD51, RAD51AP1, RAD54B, RAD54L, RECQL4, RMI2, RTEL1, XRCC3

Column: mmc2.xlsx-RNA-seq_PDS_fam_ex_2-Unnamed_13
Genes (20): BLM, BRIP1, CHTF18, DNA2, DSCC1, ERCC6L, MCM2, MCM4, MCM5, MCM7, MCM8, PIF1, POLQ, RAD51, RAD54B, RAD54L, RECQL4, RFC3, RFC5, RTEL1

Column: mmc2.xlsx-RNA-seq_PhpC_9_DEG-9_DEGs_found_in_PhpC-treated_cells
Genes (9): ADRA2C, ANKHD1-EIF4EBP3, CYP1B1, FAM43A, NEFL, NPTX1, SECTM1, TMEM119, VIPR1

Column: mmc2.xlsx-RNA-seq_PhpC_9_DEG-Unnamed_12
Genes (8): ADRA2C, ANKHD1-EIF4EBP3, CYP1B1, FAM43A, NPTX1, SECTM1, TMEM119, VIPR1

Column: mmc3.xlsx-Proteo_PDS_381_DEP-381_DEPs_found_in_PDS-treated_cells
Genes (380): ACAD11, ACADM, ACBD3, ACOX3, ACTB, ACTBL2, ACTG1, ACTR2, ADNP, ALDH18A1, ANKFY1, ANP32A, ANP32B, ANP32D, ANXA13, ANXA5, AP1G1, AP2B1, AP2M1, APOC3, APRT, ARF1, ARF3, ARHGEF10, ARIH1, ASMTL, ASPM, ASS1, ATL3, ATP6V1B2, ATRX, ATXN2L, AXL, BCL7B, BCLAF1, BCS1L, BGN, BORA, BTF3, BTF3L4, BZW1, C11orf58, C11orf68, C11orf96, C1QBP, C2CD2, CACNA2D1, CALM1, CALM2, CALM3, CAPNS1, CAV2, CAVIN3, CBX1, CCDC186, CCDC3, CCT5, CD151, CD9, CDC42BPA, CDC50A, CFL2, CHCHD3, CIC, CISD1, CLNS1A, CLTA, COG6, COL18A1, COPS8, COPZ1, COTL1, CPSF3, CPSF7, CTNNB1, CTNND1, CWC27, DAB2, DAB2IP, DBNL, DCTN1, DDR2, DDX1, DDX10, DDX24, DDX39B, DDX60, DHX15, DHX8, DKC1, DLAT, DNAJC8, DNASE1L1, DRAP1, DRG1, EDF1, EEF1E1, EIF2S2, EIF3B, EIF3D, EIF3I, EIF4A1, EIF4B, EIF4H, EIF5, EIF5A, ENSA, ERAP1, ERCC3, ERCC6L, FAM162A, FAT1, FBL, FBXO38, FDFT1, FEN1, FHL1, FMR1, FOCAD, FTSJ3, FXN, FYCO1, GART, GATD3, GBP2, GET4, GNG12, GOLGA5, GOLM2, GPX1, GRAMD2B, GREM1, GSK3B, GYPC, GYS1, H2BC1, H2BC11, H2BC12, H2BC12L, H2BC13, H2BC14, H2BC15, H2BC17, H2BC18, H2BC21, H2BC3, H2BC5, H2BC9, H4C1, H4C11, H4C12, H4C13, H4C14, H4C15, H4C16, H4C2, H4C3, H4C4, H4C5, H4C6, H4C8, H4C9, HADHB, HBA1, HBA2, HDLBP, HECTD3, HEXB, HGS, HK2, HMGN5, HNRNPA2B1, HNRNPAB, HNRNPU, HNRNPUL1, HSDL2, HSPA8, HSPG2, IARS1, ICMT, IGBP1, IKBKB, KIF23, KPNA2, LAMA5, LAMB1, LARP7, LIMA1, LMNA, LMNB2, LOC102724023, LOC102724334, LRCH4, LSM2, LXN, MAP2, MAP2K3, MCM6, MCRIP1, MFN2, MICALL1, MIEN1, MINK1, MKI67, MLEC, MMUT, MPZL1, MRPL24, MRPL54, MRPS7, MYH10, MYH9, MYL10, MYL9, MYO1E, NAA50, NDUFS1, NDUFS3, NHERF1, NOC3L, NONO, NOP58, NRBP1, NT5C1B-RDH14, NUCB2, NUCKS1, NUCLEOLIN, NUDT5, NUFIP2, NUP62, OAT, ORMDL1, ORMDL2, OTUD4, P3H1, P4HA1, PALLD, PALM, PCNA, PCNP, PCYT1A, PDLIM1, PDLIM5, PEX14, PFN1, PHC2, PHLDA2, PHLDB1, PLEKHO2, PLPP3, POM121, POM121C, POMZP3, PPP1R7, PRDX3, PRKCA, PRMT5, PRPF3, PRRC2A, PSD3, PSMA1, PSMA7, PSMD1, PTBP1, PUS7, PYCR1, PYCR2, PYM1, RAB1B, RAB23, RAB2A, RAB3GAP1, RACK1, RAMAC, RANBP3, RASAL2, RAVER1, RDH14, RDX, REEP3, REPS1, RHOT2, RIC8A, RIGI, RILPL1, RMDN1, RMND5A, RNPS1, RO60, ROCK1, RPL13A, RPL4, RPL6, RPLP0, RPS17, RPS19, RPS26, RPS5, RPS9, RPSA, RPSA2, RRP12, RTN1, RXRB, SACS, SCAF4, SEC61B, SELENOK, SF3A2, SF3A3, SFSWAP, SIRT1, SIRT2, SKP1, SLC25A1, SLC25A4, SLC38A2, SLC7A5, SLIT3, SMARCD2, SMG8, SMN1, SMN2, SP1, SPAG7, SPAG9, SPNS1, SRP68, SRPRB, SRSF2, SRSF9, SSB, SSRP1, STIP1, STOML2, SUB1, SUPT6H, TACC1, TAGLN, TAGLN2, TBC1D10B, TBC1D17, TBC1D2B, TCEA1, THUMPD1, TM9SF1, TM9SF2, TM9SF3, TMEM120B, TMEM263, TOMM5, TOMM70, TP53BP1, TP53I11, TPM1, TPM2, TPRG1L, TRAM1, TRIP12, TRIP6, TRIR, TTLL12, TUBB4B, UBA5, UBAP2L, UBE2E2, UBE2O, UBTF, USP14, USP47, USP9X, UTP25, WASHC1, WDR55, YIPF3, YWHAQ, ZC3HC1, ZDHHC5, ZNF598, ZNF638

Column: mmc3.xlsx-Proteo_PDS_381_DEP--_for_downregulation_for_upregulation
Genes (157): ACADM, ACTB, ACTBL2, ACTG1, ACTR2, ALDH18A1, ANP32A, ANP32B, ANP32D, ANXA13, AP2B1, APOC3, ARF1, ARF3, ASPM, ASS1, ATL3, BCS1L, BORA, BZW1, C11orf68, CAPNS1, CAVIN3, CCT5, CD151, CD9, CDC50A, CISD1, COTL1, DDR2, DHX15, DLAT, EIF3I, EIF4A1, EIF4B, EIF5, EIF5A, ERAP1, ERCC6L, FBL, FHL1, FOCAD, FXN, GART, GOLM2, GPX1, H2BC1, H2BC11, H2BC12, H2BC12L, H2BC13, H2BC14, H2BC15, H2BC17, H2BC18, H2BC21, H2BC3, H2BC5, H2BC9, H4C1, H4C11, H4C12, H4C13, H4C14, H4C15, H4C16, H4C2, H4C3, H4C4, H4C5, H4C6, H4C8, H4C9, HADHB, HBA1, HBA2, HECTD3, HEXB, HK2, HMGN5, HNRNPA2B1, HNRNPAB, HNRNPU, HNRNPUL1, HSDL2, HSPA8, ICMT, KIF23, KPNA2, LMNA, LMNB2, LOC102724334, MAP2K3, MCM6, MKI67, MLEC, MRPL24, MRPL54, MRPS7, MYL10, MYL9, NAA50, NOC3L, NOP58, NUCLEOLIN, NUDT5, NUP62, OAT, ORMDL1, ORMDL2, P3H1, P4HA1, PCNP, PFN1, POM121, POM121C, POMZP3, PRDX3, PRMT5, PSD3, PSMA1, PYCR2, RAB2A, RAB3GAP1, RASAL2, RDX, RIGI, RNPS1, RPL6, RPLP0, RPS19, RPS9, SEC61B, SF3A2, SFSWAP, SKP1, SLC7A5, SMARCD2, SRP68, SRPRB, SRSF9, STOML2, TAGLN, TBC1D2B, TCEA1, TM9SF2, TM9SF3, TOMM5, TOMM70, TP53I11, TPM1, TPM2, TRAM1, TRIP12, TTLL12, TUBB4B, YWHAQ

Column: mmc3.xlsx-Proteo_PDS_381_DEP-Unnamed_12
Genes (223): ACAD11, ACBD3, ACOX3, ADNP, ANKFY1, ANXA5, AP1G1, AP2M1, APRT, ARHGEF10, ARIH1, ASMTL, ATP6V1B2, ATRX, ATXN2L, AXL, BCL7B, BCLAF1, BGN, BTF3, BTF3L4, C11orf58, C11orf96, C1QBP, C2CD2, CACNA2D1, CALM1, CALM2, CALM3, CAV2, CBX1, CCDC186, CCDC3, CDC42BPA, CFL2, CHCHD3, CIC, CLNS1A, CLTA, COG6, COL18A1, COPS8, COPZ1, CPSF3, CPSF7, CTNNB1, CTNND1, CWC27, DAB2, DAB2IP, DBNL, DCTN1, DDX1, DDX10, DDX24, DDX39B, DDX60, DHX8, DKC1, DNAJC8, DNASE1L1, DRAP1, DRG1, EDF1, EEF1E1, EIF2S2, EIF3B, EIF3D, EIF4H, ENSA, ERCC3, FAM162A, FAT1, FBXO38, FDFT1, FEN1, FMR1, FTSJ3, FYCO1, GATD3, GBP2, GET4, GNG12, GOLGA5, GRAMD2B, GREM1, GSK3B, GYPC, GYS1, HDLBP, HGS, HSPG2, IARS1, IGBP1, IKBKB, LAMA5, LAMB1, LARP7, LIMA1, LOC102724023, LRCH4, LSM2, LXN, MAP2, MCRIP1, MFN2, MICALL1, MIEN1, MINK1, MMUT, MPZL1, MYH10, MYH9, MYO1E, NDUFS1, NDUFS3, NHERF1, NONO, NRBP1, NT5C1B-RDH14, NUCB2, NUCKS1, NUFIP2, OTUD4, PALLD, PALM, PCNA, PCYT1A, PDLIM1, PDLIM5, PEX14, PHC2, PHLDA2, PHLDB1, PLEKHO2, PLPP3, PPP1R7, PRKCA, PRPF3, PRRC2A, PSMA7, PSMD1, PTBP1, PUS7, PYCR1, PYM1, RAB1B, RAB23, RACK1, RAMAC, RANBP3, RAVER1, RDH14, REEP3, REPS1, RHOT2, RIC8A, RILPL1, RMDN1, RMND5A, RO60, ROCK1, RPL13A, RPL4, RPS17, RPS26, RPS5, RPSA, RPSA2, RRP12, RTN1, RXRB, SACS, SCAF4, SELENOK, SF3A3, SIRT1, SIRT2, SLC25A1, SLC25A4, SLC38A2, SLIT3, SMG8, SMN1, SMN2, SP1, SPAG7, SPAG9, SPNS1, SRSF2, SSB, SSRP1, STIP1, SUB1, SUPT6H, TACC1, TAGLN2, TBC1D10B, TBC1D17, THUMPD1, TM9SF1, TMEM120B, TMEM263, TP53BP1, TPRG1L, TRIP6, TRIR, UBA5, UBAP2L, UBE2E2, UBE2O, UBTF, USP14, USP47, USP9X, UTP25, WASHC1, WDR55, YIPF3, ZC3HC1, ZDHHC5, ZNF598, ZNF638

Column: mmc3.xlsx-Proteo_PDS_fam_ex_1-Unnamed_5; mmc3.xlsx-Proteo_PDS_fam_ex_1-Unnamed_10
Genes (31): ANP32B, ATRX, H2BC1, H2BC11, H2BC12, H2BC12L, H2BC13, H2BC14, H2BC15, H2BC17, H2BC18, H2BC21, H2BC3, H2BC5, H2BC9, H4C1, H4C11, H4C12, H4C13, H4C14, H4C15, H4C16, H4C2, H4C3, H4C4, H4C5, H4C6, H4C8, H4C9, SIRT1, SIRT2

Column: mmc3.xlsx-Proteo_PDS_fam_ex_1-Unnamed_20
Genes (133): ACTB, ACTG1, ACTR2, ADNP, ANP32B, AP2B1, AP2M1, APOC3, ARF1, ARHGEF10, ASPM, ATL3, ATRX, ATXN2L, BCS1L, C1QBP, CAV2, CD9, CFL2, CLNS1A, CLTA, COPS8, COTL1, CPSF7, CTNNB1, CTNND1, DAB2IP, DBNL, DCTN1, DDX1, DDX39B, DRG1, EIF2S2, EIF3B, EIF3D, EIF3I, EIF4B, EIF4H, EIF5, FMR1, FXN, GREM1, GSK3B, H2BC1, H2BC11, H2BC12, H2BC12L, H2BC13, H2BC14, H2BC15, H2BC17, H2BC18, H2BC21, H2BC3, H2BC5, H2BC9, H4C1, H4C11, H4C12, H4C13, H4C14, H4C15, H4C16, H4C2, H4C3, H4C4, H4C5, H4C6, H4C8, H4C9, HGS, HNRNPU, HSPA8, IKBKB, KIF23, LAMA5, LAMB1, LIMA1, LSM2, MAP2, MFN2, MIEN1, MINK1, MRPS7, NDUFS1, NDUFS3, NHERF1, NUP62, PALM, PDLIM1, PDLIM5, PEX14, PFN1, PHLDB1, PRKCA, PRMT5, PRPF3, RAB1B, RAB23, RAB3GAP1, RACK1, RAMAC, RDX, REEP3, RILPL1, RO60, ROCK1, RPL13A, RPL6, RPLP0, RPS19, RPS5, RPSA, SACS, SF3A2, SF3A3, SFSWAP, SIRT1, SIRT2, SMN1, SMN2, SRSF9, STOML2, TBC1D10B, TBC1D17, TBC1D2B, TMEM120B, TP53BP1, TPM1, TRIP6, UBAP2L, UBTF, WASHC1
